Gene lists read by software from the paper's tables and supplementary files (Rummagene). Names were converted to human gene symbols, whatever the organism studied; row order is not kept.

Genes (895): PRKAG1, GPR88, SGK1, FER, TYK2, CDC42BPG, COQ8B, VN1R1, PRPS1, HIPK3, TRPM4, OPRD1, SNRK, PKD1L1, RPS6KA1, JAK2, PRKCZ, C5AR1, CAMK1, GPR152, ADCK2, PDK3, KISS1R, CAMK2G, AURKB, GPR37L1, HK1, CDK12, OR2W3, MAPKAPK2, EIF2AK4, FPR2, AK6, CSK, GPR84, OR52N4, GRK5, SLC26A1, LMTK2, TEC, LPAR5, KALRN, KCNIP4, ITPKB, MAP3K14, PCK2, TIE1, KCNMB1, VIPR2, MAP3K8, MKNK1, GUCY2C, MAP3K12, STK36, CKB, KCNMB4, P2RY6, TMEM38B, GIPR, P2RX6, MVK, CSNK2A1, MAST1, KCNG1, ERBB2, SCYL1, ITPK1, GPBAR1, PDXK, CYSLTR2, ULK2, TK2, SSTR3, PIK3C2A, FPR1, MASTL, PEAK1, GPR20, F2R, FLT3, ADGRB1, TGFBR2, TTN, GK, TTYH2, MAP2K1, CDK19, PANK1, NEK7, CNGA4, PXK, DTYMK, BRSK2, GPR183, PLK2, ADPGK, P2RY10, CCR5, PDIK1L, CCR6, TRPM2, RYR1, SCN4B, TTBK2, MCOLN1, RPS6KL1, GPRC5C, MAPK3, TTYH1, OR2B6, TPCN2, ULK4, STK40, MAP4K4, GPR18, HASPIN, DYRK4, EPHB1, ADGRD1, ALPK3, CHEK1, HK3, GPHRB, CSNK1E, GPR137, MYLK4, OXSR1, AKT1, EPHB2, PIM1, FGFR4, CDC42BPB, DCK, TRPV2, ALPK2, CCR3, CLCN4, RBKS, PIK3CB, ADGRE5, GPR132, MAP2K2, CLK4, HCRTR1, PIP4K2B, DSTYK, CDK9, CAMK4, IKBKB, GAK, NEK1, IDNK, CMKLR1, SCN3A, CACNA2D2, PKD2L2, CHRNG, PI4K2A, MAP3K20, NME1, PTGFR, SCN9A, CACNA1E, KCNJ14, FPR3, MAP3K10, FXYD6, GRIN3A, NUAK2, VRK2, CELSR2, CLK3, RNASEL, CDC7, GALK1, RXFP2, MAST3, ERN1, CDK18, GABRR2, HVCN1, FZD5, PTK2B, BTK, CNR2, ZACN, PTK6, CIT, S1PR2, IGF1R, FZD6, BUB1B, PRKDC, F2RL3, GSK3B, STK17B, PRKCI, GPR34, CACNB1, PIP4K2C, SPHK2, MAP3K7, HIPK2, MARK2, OXER1, CACNA1D, TAOK1, MELK, CSNK2A3, HCAR2, NME6, ALPK1, STK26, SYK, AK2, EIF2AK3, CHKB, GSK3A, PGK1, ANKK1, KCNK12, AVPR2, PTGIR, PKM, TPRA1, IRAK2, BMPR1A, RPS6KA5, HK2, EEF2K, TLK2, LTK, TAS2R40, GPR146, KCNN4, TAS2R4, NMRK1, CACNA1F, PRKCD, MAP4K5, SLC26A6, KHK, KCNH3, RIPK4, CHRNA5, CCR10, MAPK14, KCNA2, SCYL3, KCNA6, MAPK9, ATM, MAPK12, HIPK1, GPRC5B, CCR1, CDK14, EPHB4, AXL, DYRK1B, MAP3K4, FES, GRIK5, MAPK8, ROCK2, CSNK1G3, ADCK1, TNK2, TMEM38A, SUCNR1, P2RY11, CLK1, CLCN6, MERTK, CACNB3, KCNB1, ADGRA3, PANK2, TRPV4, ARAF, PIP4K2A, ADRA2A, GRIN2C, ADGRG2, PFKP, DRD4, CACNA1H, PTGDR, CLCC1, MKNK2, BMPR2, ITK, TPK1, TAS2R5, AK5, SIK1, PAN3, GPR55, IKBKG, GPRC5D, PRKX, CHEK2, CAMKK1, BEST4, STK38L, CALHM6, GRK4, GRM2, ADORA2A, S1PR4, SCNN1A, KCNH8, MAP4K1, NRBP1, F2RL1, CXCR3, EFNA1, LATS2, PRKCH, PRKACA, PIK3R1, IPMK, STRADB, GRK6, PFKM, FLT1, ROCK1, CHRM5, HRH2, CDK11B, HTR3B, PLK4, ILK, RYK, OR6N1, KCNH2, SPHK1, NEK6, LCK, HCK, DMPK, SCN8A, NEK3, PKN3, OR13A1, TRIB1, MYLK3, TNIK, GPR107, PANX2, MAP2K3, SPEG, MAP4K2, LGR6, CLCN2, MAP4K3, FYN, WHR1, ASIC1, CNR1, NADK, GALR2, CACNA1I, GUK1, PIP5K1B, VRK1, KCNK13, DAPK2, PIK3R4, CSNK2B, PIP5K1C, DGKQ, GABBR1, CLCN7, RPS6KB2, P2RX7, FGFR2, BRSK1, ADRB1, PLLP, RET, YES1, BMP2K, LPAR6, CCRL2, PIK3C2B, PRKD3, TSSK2, PI4KA, CXCR5, PRKACB, CSNK1G2, FXYD1, PIP5K1A, MCU, MATK, PRKCE, STK32C, FN3KRP, CDK11A, KSR1, PANK3, KCNAB3, EPHA1, WEE1, BMX, FZD4, CSF1R, ABL2, P2RY12, MYLK, NMUR1, HRH3, STRADA, WNK2, KIT, ADGRF3, CMPK2, TAS2R20, PTGER4, RYR3, MAP3K15, MOK, CACNA1A, GPER1, PRKRA, GPR171, TSSK3, TAS1R3, C3AR1, RSKR, RAF1, BRAF, CSNK1G1, DGUOK, CAMKK2, PRKAB1, ADGRG1, CACNA2D3, STK35, MAPKAPK3, PAK4, KCNMB3, PDK2, CCR9, MAP2K7, DYRK1A, CAMK2D, CDK13, PRAG1, PANX1, BEST1, ADORA1, ADGRB2, CSNK1A1, TLK1, FZD3, CDK10, PSKH1, CELSR3, CCR7, FFAR4, PKD1L3, KCNG2, CCR2, PHKG1, MARK4, HCN2, WNK1, ADGRE3, PIK3CG, EIF2AK2, ACVRL1, ADGRG5, SBK1, CACNA2D4, GPHRA, TRPM7, ACVR2A, KCNE1, TRPC1, DAPK3, MAP2K5, CDC42BPA, RIPK2, TRPV1, CDK3, KCNT1, SRC, CDK4, LPAR1, OXTR, STK3, P2RX5, FN3K, NADK2, TBCK, MAPK6, SMG1, AK9, PDGFRB, IRAK3, GPR17, CDK2, FXYD7, CHRNA7, MTOR, NME3, PIK3C3, RIOK2, PRKCQ, IKBKE, KCNAB1, KCNIP2, MST1R, CHRNB1, CLCN5, STK33, TBXA2R, CACNG6, CLIC1, ADGRL1, HKDC1, CHRNA10, BCKDK, VIPR1, P2RX1, NEK5, INSR, SGK2, TK1, GPR25, CSNK1A1L, PFKL, DYRK3, HRH4, SLK, CYBB, RIOK3, LIMK2, DGKH, GPR68, LTB4R2, KCNJ2, AKT2, UCK2, PFKFB1, ADGRG3, GPR153, TAB1, TRIB2, NME4, NEK4, TAOK2, PKMYT1, STYK1, P2RY14, P2RY13, TRIO, PAK3, TXK, CATSPER3, NTRK1, MLC1, IRAK4, RIPK1, KCNK5, DGKA, WNK4, EPHA2, AURKC, GPR19, GPR63, CHKA, GPR157, SRPK2, CALHM5, ULK3, PAK1, TBK1, KCNA3, IRAK1, NEK11, CACNA1C, PIEZO1, TMC4, PDPK1, EPHB3, PRKAA1, NTSR1, ETNK2, STK38, KCND3, STK39, SIK3, FFAR3, FGGY, OPN3, GPR150, LIMK1, CASK, PKD2, KCNH7, BLK, SCN4A, EIF2AK1, RPS6KB1, CCR8, SCNN1D, ZAP70, KCNAB2, LPAR2, GPR42, GPR27, KCNE3, CLCN1, TMEM63B, PIK3CA, GRIN3B, SRPK1, NEK9, LMTK3, MINK1, NRBP2, PLK3, GRIK1, RPS6KA4, CHRNE, MC1R, P2RY1, S1PR3, CDKL5, ACVR1B, PI4KB, MAP3K2, JAK3, PTGER2, PTK2, PKN1, TRPV5, TEK, EPHB6, TAOK3, ADORA3, LRRK2, NEK8, MCOLN3, PLK1, FGR, GPR75, TMC8, CHUK, TMC6, RIOK1, TAS2R14, GLYCTK, ACVR1C, MAST2, CDKL3, AK3, CDK7, MAP3K5, TSSK6, MAP3K21, CMPK1, KCNK7, NEK2, SCN2B, FLT4, PIKFYVE, STKLD1, SIK2, PTH2R, TRPV6, COQ8A, ADCK5, C5AR2, PANK4, RPS6KC1, KCNK6, UHMK1, ORAI1, MAP3K3, MAP2K4, JAK1, PIM3, LATS1, MAPK7, TRIB3, KCND1, PRKG2, PSTK, TESK1, SCYL2, CSNK1D, CDK6, STK17A, ULK1, ASIC3, GUCY2D, MAST4, CHRNB2, AAK1, S1PR1, CATSPER1, ADGRE1, GPR162, KCNC4, DDR2, PTK7, S1PR5, MAPK11, RIPK3, GK5, LYN, PIK3CD, PRKCB, XCR1, CLIC3, KCNQ4, MAP3K11, LGR4, PAK6, LTB4R, PRP4K, CDK16, PASK, CX3CR1, ETNK1, CXCR2, ACVR2B, OBSCN, PIM2, GRK3, IP6K2, HTR7, GPR141, CYSLTR1, TPCN1, RPS6KA2, CACNB4, NPR2, CDK17, PAK2, AK4, GALK2, ADGRE2, ACKR1, KCNJ15, POMK, KCNMA1, TSSK4, ITPR2, TRPC6, STK10, MAP3K9, MAP3K6, STK25, RYR2, CERK, CDKL1, LRRK1, PRKD2, PKN2, DDR1, CXCR1, FZD1, PKDREJ, EPHA4, MAPK13, CALCRL, RPS6KA3, UCK1, AURKA, FXYD5, GPR15, CILK1, CKMT2, CXCR4, CLIC4, MLKL, ITPR3, ACVR1, PFKFB2, HCN3, KCNQ5, TMEM63C, TAF1, PRKCA, TGFBR1, KCNS1, KCNC3, KCNQ1, LMTK1, STK4, MAPKAPK5, LRRC26, P2RX4, CLCN3, CATSPER2, TNK1, PFKFB3, PTGDR2, NAGK, CACNB2, DCLK2, STK11, PDK4, ADRB2, AK1, CCR4, AVPR1A, CAMK1D, UCKL1, GRIN2D, ITPKC, CNGB1, TESK2, STK16, TRPM6, KCNJ13, HCAR3, TTYH3, NME2, GPR174, PINK1, TEX14, CLIC2, SGK3, GPR160, DAPK1, ABL1, GRK2, ADORA2B, ADGRA2, NUAK1, P2RY2, FZD2, OPRM1, CXCR6, MAK, IP6K1, MAPK1, CDK5, CDK20, PRPS2, VRK3, CDK1, CSNK2A2, STK24, CACNG8, CLIC5, OPRL1, MCOLN2, ACKR3, TMC5, MAP3K13, CHRNA2, GPR35, CELSR1, PHKG2, MARK3, PHKA2, GPR65, FFAR2, TP53RK, SCN1B, MAP2K6, SHPK, GPR82, MAP3K1, ITPR1, PDK1, TTK, FGFR1, DYRK2, TMEM63A, CDK8, SRPK3, XYLB, AKT3, FASTK, GPR135, HTR6, TRPV3, P2RY8, ANO6, PTAFR, ADK, CALHM2, CLK2, BUB1, STK32B, NLK, ATR
Column: Table1.xlsx-S10_E19-Symbol

Genes (1649): CATSPER1, NME3, OR5C1, OR4D5, NEK7, JAK2, TMEM38A, CDK19, OR1Q1, PRKACG, RPS6KA6, OR4F15, TRPC3, STK17B, OR8B2, PRPS1, ADORA1, TRPC6, TAS2R5, CDK12, KCNH3, GCK, SCNN1A, F2R, CSNK2A2, QRFPR, KCNK12, KCND1, CAMKK1, OR6C3, OR5H6, OR6K3, OR2B6, MAPK15, DCK, KCNJ4, PIP4K2C, ADCK5, OR7G3, HCN2, STRADA, ROCK1, GPR157, ADPGK, OR2B3, ADCK1, OR2A14, MAS1, VN1R2, BRAF, OPN1SW, MAP2K7, MAPK12, ACKR5, TAS2R40, MYLK3, EPHB4, PIK3C3, NMUR1, OR4C13, KCNMB2, HCAR3, UHMK1, RXFP2, CHRNA3, TNNI3K, ACVR2B, GPR160, OR1J1, KCNJ16, GPR6, OR9G9, GPR137, OR4C46, CKB, PHKA2, PIM1, AXL, PKD1L3, CDKL1, OR2A5, PIK3CB, CHRM1, MAPK9, OR1S2, SMO, LPAR1, TRPV6, FES, CHRM3, KCNC3, GPR20, TRIB3, BMX, PRKRA, GPR15, CLCN7, GUCY2D, KCNB1, SPEG, ADRB2, PRLHR, TRHR, RPS6KB2, ETNK2, TAS2R16, OR2G2, UCK1, BCKDK, LIMK1, MYLK4, MAPK10, CAMK1D, GRIN2A, PFKM, OPRM1, PTGER2, MST1R, KCNV1, RPS6KL1, OR1F1, HTR3E, TAS2R30, PRKCG, SSTR1, OR10AD1, TMEM63C, FZD1, OR51B6, OR4K13, OR10Q1, OR9K2, MAS1L, MC2R, OR2T1, FCSK, OR6Y1, SCN1B, TESK1, CDC42BPB, OR7C2, MAPK4, OR8I2, MCOLN2, EPHB2, RGR, TSSK3, LRRC55, TAOK3, CCRL2, OXGR1, TRPA1, OR5H1, RPS6KA1, DDR1, VRK3, HIPK2, IRAK3, OR4L1, NEK2, OR7G2, OR2T12, OR51F2, PIK3R1, GPR141, OR52K2, OR1N1, AAK1, KCND3, KCNQ4, MAPK6, PAK2, FXYD4, CACNA1C, MKNK1, KCNJ8, MKNK2, ORAI1, ITPKA, OR13J1, OR2M5, TACR2, ILK, GPR101, TAS2R43, TAS2R19, GRID2, PCK2, VRK1, GK5, TMC7, TTN, CLCN4, MAP3K12, CMKLR2, MAP2K5, GPR68, OR1B1, BMPR1A, KCNE4, AVPR1B, ERN2, OR4K2, OR5H15, PIK3R4, ERBB2, GPR148, PFKP, PIEZO1, GPR84, PTGER1, PRKCQ, OR13C5, GPR45, MYLK2, HTR7, WEE1, OR5B2, RPS6KA3, PIK3CD, CACNG2, PIK3C2B, MARK2, GRM8, NEK5, GPR176, GPR171, ADRA1B, CDKL4, OR5B12, PFKL, OR10G7, VIPR1, GABRA6, GPR85, CCKBR, MAPK7, OR2B11, ADCK2, MAPK14, PDGFRB, BDKRB1, CNR1, OR5J2, CLCNKA, PIEZO2, OR2AG2, KCNK1, MAPK8, LMTK3, BUB1B, CHRNB3, HIPK3, KCNJ14, ADORA2A, TMC4, TYRO3, SCN4A, OR1E1, OR51E2, GRK4, CSK, GLRA3, OR6F1, TPCN2, GALK2, OR4C12, OR51G2, OPN4, FYN, EPHB3, GALR1, OR10A6, GPR156, OR2G6, TAS2R31, CLCN2, ZACN, WHR1, ADK, CLCN3, OR8U8, FZD8, GNRHR, KCNH7, KCNK10, MAPKAPK3, TRPM5, CSNK1G1, PHKG2, HK1, MRGPRX2, KCNH6, CDK6, GPHRB, LIMK2, OR51I2, HCK, KHK, OR2K2, CHRNA10, AGTR2, OR2T34, OR51B2, OR2A7, OR2W1, SIK1, MAP2K2, BLK, OR6N1, KCNH8, NPBWR1, TTBK2, TAF1, STK38, ITPK1, OR10K1, MOS, SRMS, FZD5, OR9G4, GHSR, CHEK2, ALPK2, OR10H4, LPAR5, PRKDC, OR13A1, DCLK2, GABRB2, P2RY14, MAP3K11, OR5P2, OR6V1, GABRA4, OR5T1, OR4S2, PIP4K2A, OR1L4, HTR3C, GPR3, EPHA8, TLK2, OR2AK2, CDKL5, OR13H1, OR6P1, NMBR, PCK1, GPR61, SHPK, OR4C45, OR7D4, C5AR1, FLT4, AK8, CACNG5, GPR18, GRIK1, KCNF1, DRD3, NALCN, OR51A7, SCN9A, OR56A4, WEE2, P2RY1, OR1L3, KCNJ5, PRKD2, GPR34, OR6C1, FFAR3, S1PR5, MAP3K7, OR2Y1, GRM3, C3AR1, P2RY4, MRGPRX4, ROS1, OPRK1, CLCNKB, MAP3K13, SPHK2, OR52E2, DYRK4, GPR149, CACNB2, MINK1, MCU, OR8U3, TAOK2, NTRK1, TEK, EPHB6, PIP5K1A, CACNB4, CLCA4, CACNA2D4, OR4N4, MAP3K3, OR8J3, OR5K1, TMC5, FGFR4, MOK, OR52E8, PTGER4, SLK, CIT, GRIN2D, ITPR3, PDPK1, PRKG1, OR5I1, STRADB, OPRD1, PRKD1, IKBKE, MAPKAPK2, OR8J1, EPHA1, PTGFR, IPMK, CACNG6, GPBAR1, CAMKK2, CCKAR, CDK11A, OR8G1, GRIK5, PRKCB, OR56B1, PDK1, TSSK6, TRPM3, OR2M4, PTGDR, HTR3D, NEK3, KCNK13, IKBKB, PROKR1, P2RY10, OR2C3, MAST2, CHKA, GIPR, ITPR1, OR2T33, P2RY8, CCR7, EPHA5, MAP3K14, OR10A4, CAMKV, SRPK2, HRH1, OR6B1, CLCN6, EIF2AK2, MRGPRD, INSRR, HTR1F, CELSR3, GRIN3B, MRGPRX1, AK2, MTOR, MAP2K3, CYBB, PRKCA, HTR1A, BUB1, MAST4, CACNA2D2, OR1K1, SGK1, TAS2R7, LGR5, GABRR3, GLRB, LPAR4, NPFFR2, OR51V1, TRPC4, RXFP1, GRK5, OR2T4, OR6C6, CRHR1, GLYCTK, GPR25, NADK, GRIA3, CHRM2, DMPK, EPHA10, PRKCD, GRIN2C, HK2, ADRA1D, VN1R4, P2RY2, GABRB1, NPY5R, TAB1, OR6T1, OR4S1, SRC, KCNA10, OR4N5, LRRK2, KCNIP4, MUSK, EPHA2, GPR107, KCNQ3, HTR1E, OR9Q1, KCNJ15, TMC6, NMUR2, TGFBR1, STK35, GUCY2F, RHO, KCNG4, OR7D2, MATK, ITK, CSNK1G3, MVK, PAK3, HCN3, OR10K2, GPRC5A, FZD7, PRKAA2, KCNK17, MARK3, PAK6, KCNJ6, MLNR, PAN3, MAP2K1, OR9G1, OR10P1, FPR3, NEK8, PRP4K, GRM5, ACVR1, HTR1B, CSNK1A1L, OR8B12, AK5, KCNE3, AGTR1, AVPR2, SCNN1B, OR10A2, PEAK1, OXSR1, TRPM7, KCNC4, CDC42BPA, PDXK, GAK, OR10V1, RPS6KB1, TK1, OR52A5, OR52I1, OR4D1, OR5A1, LRRK1, OR52M1, GPR37, HTR2C, LATS1, NEK10, OR3A2, CLCN5, MAPKAPK5, GPR19, KCNA1, OR52N2, OR5H14, BEST4, SCTR, PRKAG1, GRM1, OR10H2, AURKC, CALHM3, GABBR2, MTNR1B, MAPK3, PLK5, GPR75, MAPK1, CMKLR1, P2RX2, FZD10, OR8G5, SBK1, ABL1, ROCK2, SNRK, FXYD3, OR8H2, PRKACB, CDK18, MRGPRF, OR4D10, OR52H1, OR10A7, OXER1, NTSR2, CALHM2, OR1J2, PTK6, PROKR2, GPR132, GPR87, GRK7, FZD6, OR4K15, STK17A, OR2M3, OR51L1, OR2F1, PTAFR, OR11H6, KCNQ5, GABRA5, OR5F1, FLT3, ACVR2A, TRPV3, GABRG1, CAMK2A, OR1A2, FGFR3, OR5T3, CDK16, CDC42BPG, AURKA, DYRK3, FXYD5, GALR2, GPR65, FER, OR52B4, ABL2, KCNJ13, OR10T2, TNK1, CASR, HCRTR2, TAS2R46, OR52R1, OR1N2, OR10Z1, CHUK, OR2D2, GHRHR, OR1J4, SCN11A, OR10H1, OR51E1, GABRA2, CCR2, CACNA1F, WNK2, PRKX, PIM2, KCNT1, OR2B2, EDNRB, KCNIP2, OR13C4, CLCA1, KCNS2, RXFP4, MELK, MAP3K4, CACNA1A, UCKL1, BEST1, PANK4, KDR, TAS2R1, AK3, CLIC4, INSR, MET, HTR4, OR2C1, KCNK6, PASK, KCNA2, SIK3, KCNK7, CACNA1I, PRKG2, OR6K2, PKN2, OR2J3, OR5AP2, SCN3B, GPR55, OR2M2, LRRC52, CNGA2, OR51M1, OR8U1, OR3A1, RPS6KC1, LTB4R, OR4C3, CAMK2G, ANO6, MAP4K2, GABRR2, OXTR, OR52E4, OR10G4, BRSK1, OR52E6, CDK5, NEK9, CSNK1A1, OR8B8, F2RL1, EPHA3, SRPK3, KIT, GPR142, CACNA1D, FZD2, KCNS1, TTBK1, GUCY2C, PI4K2A, OR8K1, OR4X2, KCNIP3, CACNG1, SCN10A, PNCK, CLK3, CACNA1G, OR4C15, OR4D2, TBXA2R, F2RL3, DCLK1, CSNK1D, TAAR9, OR2AE1, GPR52, BRSK2, HTR6, TACR3, WNK4, OR5L2, STK25, TAAR6, GLP2R, OR14C36, CATSPER4, GPR152, OR2W3, OR11L1, TAS2R8, PKD1L1, IGF1R, PTGIR, GPR27, OR5M3, SCN3A, MARK1, OPRL1, TEX14, CDK7, GLRA1, OR2V2, GPR161, PGK1, ERBB4, P2RX4, PDK2, PLK1, GPR119, CAMK1, TP53RK, PLK3, ETNK1, OR13G1, TNIK, OBSCN, OR6C76, MCHR2, CHRNE, DRD2, OR1C1, TLK1, PTH1R, TGFBR2, GRIN2B, PTGER3, PDGFRA, OR8D1, EPHA4, KCNE1, GABRD, DRD4, OR4M1, SSTR4, TAS2R20, GPR63, PKD2L2, VN1R5, MASTL, CLK2, OR2T27, MAP4K4, FFAR1, FN3K, MRGPRG, KCNAB2, PHKG1, JAK1, CXCR1, KCNH2, SIK2, P2RY13, DTYMK, TRPC7, OR2A2, CHRNA2, BMP2K, OR1L8, OR52I2, CLCA2, SCN1A, OR52N1, KCNV2, P2RX1, PKDCC, SCN8A, MC3R, TK2, CALCRL, CDK17, SRPK1, PTK2, MYO3A, OR5K4, ITPR2, ADRB3, CXCR2, OR5AU1, PDK3, OR56A3, OR1D2, OR8S1, CHRNB2, OR4A15, ALPK1, SMG1, CALCR, P2RX5, SGK3, OR6C65, IKBKG, MRGPRX3, CXCR5, OR6C68, CLCC1, CACNG3, TAS2R50, GALK1, OR4C11, OR9A4, CDK20, FPR2, ULK4, RXFP3, TTYH2, ADRA2B, BEST2, KISS1R, KCNJ3, MAP3K8, FSHR, CDKL3, PDK4, NEK11, PIP5K1B, TPK1, KCNH4, AMHR2, NTSR1, OR8A1, PXK, DRD5, MAP4K5, OR2H2, OR7A5, JAK3, GRM4, OR6K6, OR11H4, EIF2AK4, CAMK2B, KSR2, HCN4, PFKFB3, PIK3CG, OR4A5, HTR2B, TPCN1, PANX2, EFNA1, NPY2R, CDK3, CHRNA7, TMEM63B, GPR158, OR4P4, MAST3, GRIA1, OR4D6, GPR143, ROR2, LYN, TAAR2, CLIC5, GRIK2, ALPK3, NEK1, CSNK1G2, OR10A3, CATSPER3, STK24, HTR2A, P2RX6, KCNAB1, TMC3, NRBP2, CHRM4, GRK1, GLP1R, CLIC3, OR10G8, TRPV5, OR4B1, OR7A10, OR8D2, SCN7A, FGGY, OR4A47, WNK3, ADORA2B, STK3, FLT1, GCGR, PTGDR2, TAS2R3, STYK1, IP6K2, CHRNB4, OR5A2, SBK2, TMEM38B, CELSR2, GPR12, OR2G3, BDKRB2, PIKFYVE, RIPK2, IP6K3, KCNJ12, OR56A1, HVCN1, FZD9, RYR2, TAS2R14, HTR3B, ADRA1A, OR1L1, OR2L8, SYK, OR4K1, CDK13, VN1R1, CCR3, OR2J2, OR5P3, OR13F1, PANK3, KCNMB3, TYK2, EDNRA, RAF1, DGKA, ITPKC, PFKFB2, MAST1, OPN5, LGR6, UCK2, NPSR1, GRK6, ZAP70, FXYD7, CCR4, CHRND, PKDREJ, CACNG8, DYRK1B, ADRA2A, TRPM2, PIK3C2G, PSKH1, OR5AR1, GPR50, OR8H3, PRKAB1, GPR150, LRRC38, ERBB3, SSTR3, TAS2R60, PANK2, MCHR1, TRPV1, PKN1, KCNK5, TNK2, CALHM1, PINK1, KCNK2, OR7C1, OR13C3, OR2H1, NPFFR1, OR52B6, OR51S1, OR5AN1, PAK1, PKD1L2, GRM7, CDK15, OR5D18, DRD1, CDK8, MAP3K10, LATS2, CSNK1E, ULK3, GPR135, NME6, GRIN3A, AVPR1A, RRH, MARK4, OR3A3, HUNK, OR2Z1, KCNJ2, KCNC1, TTK, CDK10, CRHR2, CNGB3, EEF2K, PANK1, PLLP, PIK3CA, OR6M1, OPN3, OR2M7, NRK, NPBWR2, PIP4K2B, CHRM5, OR52N5, OR4A16, PKMYT1, OR4F21, TAS2R13, GSK3A, GABRQ, CDC7, CHRNG, GPRC5B, OR2AG1, CELSR1, DDR2, OR2L2, SCN4B, OR2T6, NME1, OR2T10, PRKD3, OR51T1, TAS2R10, GABRE, ACVRL1, OPN1MW, PRPS1L1, OR5B17, LTK, OR4C16, KCNA7, OR6N2, CLK4, KCNJ11, KCNMA1, RPS6KA4, EPHB1, OR6C74, OR5W2, TSSK2, TMC1, KCNIP1, TTYH3, OR10R2, CACNB1, GK, OR11A1, OR2T11, PKN3, TRPV2, OR8B3, OR12D3, PRKCE, GUK1, TTYH1, PGK2, PDIK1L, YES1, BEST3, CCR10, STK39, OR5T2, CASK, OR51B4, KCNT2, GPR82, EPHA7, MAP3K9, TRPM4, UTS2R, PIK3C2A, TRPC1, KCNH1, AKT1, MAP3K15, CXCR6, GABRR1, CHRNA9, CHEK1, XYLB, GRID1, OR51I1, KCNB2, VN1R3, NRBP1, DGUOK, CNGA4, ANO1, OR2A25, F2RL2, CACNA2D3, OR8K5, GPR62, CDKL2, CNGA1, GPR183, CDK1, KCNG1, TRPC5, OR4Q3, GPR39, OR1M1, OR52W1, OR8B4, STK31, OR5M1, TRPV4, STK38L, OR6C75, BTK, TAS2R41, OR6X1, LGR4, GRIA4, OR4C6, OR56A5, CLIC1, LMTK1, PRKAA1, OR52J3, GPR146, DCLK3, GRIK3, OR4F6, RYR1, TBK1, MYLK, TRPM6, KCNQ2, KCNJ9, AURKB, MC5R, PHKA1, MAP2K4, HCRTR1, PLK4, CX3CR1, OR52D1, CKMT1A, OR13D1, MTNR1A, OR51B5, ALK, KCNA4, OR2T5, OR6C2, OR51D1, LTB4R2, OR2T8, HRH4, OR2D3, OR7A17, FZD4, MRGPRE, ULK1, STK4, TAS1R2, CDK9, CMPK1, ROR1, OR4K14, TAS2R38, OR13C8, OR6Q1, TAAR8, OR14A16, KCNQ1, MAPK13, OR5AK2, GRIA2, KCNA6, CACNA2D1, OR7G1, GABRA3, CYSLTR2, GPR88, OR10C1, CACNG7, PTK7, NAGK, KCND2, PKD2, PKLR, OR6B2, CLK1, MAP3K1, HIPK1, MAP3K6, IP6K1, OR10S1, GRM6, OR12D2, MAPK11, OR4N2, KCNAB3, RPS6KA5, IRAK1, NLK, KCNK16, STK11, OR10G3, P2RY12, MAP3K2, GRPR, DGKQ, STK10, PI4KA, TEC, FASTK, HCAR2, OR2L3, KCNK15, GK2, FGFR2, OR2L13, CHRNA1, MYO3B, OR5M8, SLC26A6, TSSK4, GPR151, OR8H1, CSNK2A1, OR2AT4, SCNN1D, TAS2R42, OR4D9, OR6C70, GLRA2, TAOK1, OR7E24, MERTK, OR8K3, AKT3, OR10H5, NPR2, NPY1R, OR14I1, ULK2, CDK4, OR52N4, APLNR, SCN5A, KCNS3, GRM2, DAPK2, TMEM37, P2RX7, KCNG3, GPR153, PIP5K1C, GPR35, STK36, GPR21, STK32A, CXCR4, CMPK2, NTRK2, IRAK4, OR9Q2, EGFR, FFAR2, PIM3, GALR3, CACNG4, STK32B, IRAK2, MCOLN1, KCNG2, SUCNR1, RNASEL, CCR5, OR8D4, MAP4K1, SCYL1, MAP3K5, STK32C, OR14J1, DSTYK, VRK2, CAMK2D, DAPK1, CDK11B, OR51Q1, SSTR5, OR5K3, OR1A1, KCNMB4, GABRP, OR5D14, CACNA1E, OR5AS1, GPR31, OR51F1, OR52K1, RYR3, OR9A2, GRIN1, FGR, TRIO, KCNN2, OR1I1, CKM, FRK, ADCYAP1R1, CACNB3, OR13C2, KCNC2, CCR1, SCYL3, ANKK1, TMC2, PTH2R, OR5B21, OR6B3, OR1S1, OR10G9, CLCN1, OR13C9, ADORA3, GPR173, KCNJ1, ADRB1, OR2T2, GPR78, CHRNB1, OR11H12, CHRNA4, OR1D5, GABRA1, ACVR1B, LCK, CERK, BMPR2, RBKS, LPAR2, RYK, WNK1, TRPM8, AK4, LPAR6, TAAR1, RIOK1, MAK, OR6A2, TMEM63A, OR5K2, OR4K5, TBCK, HCAR1, S1PR4, ERN1, KCNH5, KCNN1, FPR1, LPAR3, SPHK1, TSSK1B, SGK2, CKMT2, PAK4, PLK2, TAS1R3, OR1L6, CACNA1B, TPRA1, NTRK3, KCNU1, KCNK18, KCNK4, GPR22, GPR174, GABRB3, GABBR1, PANX1, NME2, GPR4, OR10G2, HIPK4, OR52L1, CXCR3, EIF2AK3, CYSLTR1, OR10J5, LHCGR, OR9I1, CLIC6, RPS6KA2, NEK6, TRIB2, MLKL, TXK, P2RX3, KCNA3, TMC8, FXYD1, PRKCI, EIF2AK1, CCR9, PRKCZ, CNGA3, TRIB1, CDK14, STK33, CHRNA6, GPRC6A, KCNN3, SCNN1G, CAMK4, GABRG2, MC1R, OR51A4, OR10W1, NME5, OR5L1, STK16, HRH3, PFKFB1, OR5M9, HCN1, KCNE2, TSHR, DYRK1A, BRS3, OR52B2, MLC1, XCR1, PSKH2, CAMK1G, OR4K17, MC4R, OR11G2, OR1G1, SCN2A, DAPK3, TAS2R4, STK40, GRIK4, HKDC1, HRH2, PBK, KCNMB1, KCNN4, GPR32, OR51A2, OR2A12, CCR6, OR10AG1, DGKH, RIPK4, S1PR2, CACNA1H, EPHA6, CDK2, MAP4K3, PRKACA, AK1, CSNK2B, NEK4, OR10A5, KCNJ10, HTR3A, OR56B4, RET, FXYD6, CFTR, RIOK2, GPR17, OR5V1, GPR139, TIE1, RIPK1, BMPR1B, TAAR5, KCNK3, OR10X1, TAS2R39, GPR83, KCNA5, ACVR1C, OR51G1, RIPK3, OR10J1, S1PR1, KCNK9, PI4KB, SSTR2, MCOLN3, AKT2, FN3KRP, PSTK, PRPS2, ATM, OR4E2, GPRC5D, OR6C4, GPR179, RIOK3, OR4D11, S1PR3, GPR162, CACNA1S, OR5M11, OR5D16, CHRNA5, PANX3, NUAK1, TRPM1, ARAF, CATSPER2, CLIC2, ADRA2C, NUAK2, PKD2L1, GPRC5C, CNGB1, GPR37L1, LRRC26, TACR1, PRKCH, GABRG3, CSF1R, FGFR1, OR5H2, OR5D13, HTR1D, LMTK2, TAS2R9, TAS1R1, CHKB, DYRK2, MAP2K6, CCR8, P2RY6, GPR26, ITPKB, PTK2B, NME4, TESK2, FZD3, OR5AC2, KALRN, SLC26A1, HTR5A, ANO2, OR5M10, OR5B3, HK3, NPR1, SCYL2, OR4X1, SCN2B, ATR, OR6S1, KSR1, OR2S2, OR52A1, CNR2, GSK3B, VIPR2
Column: Table1.xlsx-S10_E20-Symbol

Genes (9): MCHR2, PIM1, SGK3, CHRNA10, ERN1, TRPC5, MASTL, RYR2, RYR3
Column: Table1.xlsx-S10_E22-Symbol; Table1.xlsx-S10_E23-Symbol

Genes (16): SRC, AAK1, MLKL, CSNK2B, TRPV2, TAOK1, CDK1, FPR1, CACNA1G, CDK11B, ADGRE2, CMPK2, PAK1, PIP4K2C, RYR2, EPHA2
Column: Table1.xlsx-S10_E24-Symbol

Genes (5): CSF1R, CKM, PKM, TTN, ERN1
Column: Table1.xlsx-S10_E25-Symbol

Genes (13): FLT4, CSF1R, ADGRF5, EPHB4, ADGRG6, TIE1, TEK, MET, MERTK, EFNA1, ADGRE1, ACVR1B, EPHA1
Column: Table1.xlsx-S10_E26-Symbol

Genes (8): PTK7, TGFBR2, ROR2, MERTK, XYLB, PCK1, EPHA7, CSF1R
Column: Table1.xlsx-S10_E27-Symbol

Genes (11): CLIC4, AK2, PGK1, CSK, PFKL, PKLR, MAPK1, LYN, PDXK, SYK, STK10
Column: Table1.xlsx-S10_E28-Symbol

Genes (54): CDK6, PAK2, OXSR1, STK3, STK38L, HK3, EPHB1, GCK, RPS6KA1, MAP3K15, ADPGK, MLKL, PCK1, ADK, CDC42BPB, ANO2, CDK9, IKBKG, ROCK2, EPHA3, PXK, CHUK, ULK3, CYBB, EPHA5, YES1, TTBK2, PFKP, GRK6, KCNIP2, PANK2, MYLK3, AK9, MET, MAPK1, CACNA2D3, PCK2, LMTK1, PDK1, MAP4K2, CSNK2A2, MAPKAPK3, CSK, RPS6KA3, ILK, IDNK, CLIC2, LIMK2, KCNA5, STK4, HCN4, TRPM4, GRIK5, FYN
Column: Table1.xlsx-S10_E30-Symbol

Genes (359): TGFBR1, ADGRG5, TYK2, PIM1, AURKB, RIOK3, TTN, DGUOK, CDK6, TMC6, TPCN1, MAST4, NEK9, MAP3K7, MAP3K11, NEK8, BRAF, EEF2K, EIF2AK4, LPAR6, SPHK2, ROCK2, ULK1, STK11, IRAK3, PIK3C3, CCR7, GSK3A, STK38L, GPHRA, P2RY13, CDK13, EIF2AK2, FN3KRP, TBCK, NME1, VRK2, PHKG2, PIEZO1, INSR, PTAFR, STK3, CAMK1, GPBAR1, NAGK, UCK1, MAP2K4, MAP3K5, PRKAB1, GALK1, PIK3CD, TGFBR2, PIP5K1A, CXCR5, BMPR2, P2RX7, RIOK2, DAPK3, WNK1, UHMK1, CDK2, MAP3K13, DYRK2, NMRK1, EIF2AK1, DAPK1, DGKA, AK2, PAK4, IRAK4, GRK4, ITPKB, MAP3K3, IKBKG, DSTYK, CDK19, PRKAG1, MAP3K12, CLIC4, IKBKE, CDK4, EIF2AK3, CHEK2, GK5, PFKFB3, NME4, TK2, DCK, KCNMA1, MARK3, TAOK2, PDK1, PIK3C2B, DYRK4, TRIB1, PIK3C2A, CCR6, PXK, MAPK14, STK16, ADGRE1, GALK2, RIPK2, NEK3, P2RX5, STK26, GPHRB, TBK1, CXCR4, GPR132, MATK, ITK, AK8, GAK, ITPR2, RPS6KC1, ADK, RPS6KB1, GPR85, ADPGK, MAP2K5, GRK6, P2RX4, DYRK1B, FZD3, FLT1, GUCY2C, PASK, RIOK1, ROCK1, S1PR4, WHR1, NEK1, RYK, STRADB, TMEM63A, SMG1, STK10, PHKG1, STK39, LIMK2, TAOK1, KSR1, MKNK2, C5AR1, TPCN2, CHUK, PANK4, S1PR5, PANX1, NME2, MVK, MAPKAPK3, FES, PGK1, MKNK1, MAP3K6, LIMK1, FPR2, PI4KB, CSNK2A2, ORAI1, BUB1, SIK3, ARAF, RPS6KB2, CDK8, GPR107, NLK, CDK10, MAPKAPK2, CERK, EPHB6, MAP4K2, PTGIR, CSNK1G3, MAPK6, JAK2, MAP2K6, PTK2, ADCK5, TESK1, MAS1, PIP4K2B, UCK2, GPR183, STK40, CCR1, STK17B, CALHM2, FER, UCKL1, NEK7, AURKA, GPR35, VRK1, PLK3, KCNAB2, ABL2, F2R, FXYD1, PRKCD, PRKAA1, PI4K2A, ULK3, PTK2B, TPK1, PRKCI, TRIO, CDK1, KCNA3, PANK3, TRPM7, GPR137, TRPV2, CLCC1, CDK11A, GPR160, PDXK, PRKX, DTYMK, PI4KA, P2RY10, HIPK2, PHKA2, PRPS1, CLK2, ULK2, MARK4, CCR10, PFKFB2, PAN3, FXYD5, PRKCB, ITPR3, GPR82, GRK5, TNK2, CX3CR1, SIK2, SLC26A6, FXYD7, SGK3, TK1, CATSPER1, CACNA2D4, PFKM, MAPK9, AK9, STK17A, NEK4, CLK4, C3AR1, SCYL2, ATR, KCNQ1, PIK3R1, NRBP1, CACNA1A, KCNIP2, PIM2, PTGER2, CYBB, PIP5K1C, ETNK1, TTYH3, ITPK1, RPS6KA1, OXSR1, MAP4K5, MAP3K1, GK, PRKACA, MAP3K14, PRKCH, ATM, TAB1, CDK7, MAP2K3, LPAR5, PANK2, P2RX1, MAPK3, ADRB2, AK6, PRKACB, CHKB, PIM3, AKT1, TTBK2, TAF1, MAPK13, ADCK2, LRRK1, PIP4K2C, CSNK2A1, PSTK, IP6K2, KCNN4, STK24, FGR, LATS1, ILK, HK1, CAMKK2, MAP4K4, HRH2, TRIB2, HIPK3, KCNE3, RAF1, PDK4, ADGRG1, PKN2, TP53RK, MCOLN2, CCR2, MAPK1, MAP3K2, GPR65, IPMK, RNASEL, AKT2, CHEK1, IP6K1, MAP3K4, KCNMB3, MAP2K1, PIKFYVE, RIPK1, CXCR3, CLCN6, CATSPER2, GSK3B, CLIC1, CSNK1G1, AK3, AAK1, RPS6KA5, PRKDC, ABL1, MAPKAPK5, ANO6, IDNK, TXK, RPS6KA3, CDK16, SCYL3, SRPK1, PTGER4, DYRK1A, NME6, PIK3R4, FPR1, BEST1, CAMK4, PRKCZ, P2RY14, MAP3K8
Column: Table1.xlsx-S10_E32-Symbol

Genes (337): TAOK3, TBK1, PANK4, ATR, TK2, PDK1, PIM1, KCNE3, GPR183, PSKH1, GPR68, PFKP, UCKL1, ADK, YES1, PRPS2, CDK2, WEE1, MAP2K6, PKN2, ITPKB, PDK2, CXCR6, CLK1, EIF2AK1, S1PR2, DGKQ, CSNK1D, CLK4, SMG1, MAPK7, CERK, PRKCZ, DYRK2, LPAR2, VRK2, TGFBR2, TRIB1, ADGRE2, PFKFB3, PRKCD, CDK1, TNK2, PDXK, AKT2, MAP3K3, TRIB3, DSTYK, RIPK3, PCK2, PSTK, GK5, PTAFR, S1PR5, ITPR2, AKT1, GPBAR1, PANK2, CAMK2G, FXYD7, HK1, BMPR1A, MAP4K4, GSK3B, TMC6, EPHB6, P2RX4, SRPK1, PAK1, FPR1, MKNK2, MAPK1, PRKCH, FGFR1, MAPK8, ADGRE5, GPR82, PIK3C2A, MCOLN2, P2RX7, ADCK5, VRK3, MAP3K5, KCNAB2, VRK1, PRKCI, ITPK1, MATK, CSNK2B, TPCN2, NME2, ROCK1, WHR1, PIKFYVE, RNASEL, PDK3, ADCK2, P2RY10, PRKD2, NME4, MAPKAPK2, ILK, TPK1, EIF2AK2, GRK5, PASK, PGK1, MARK3, FXYD1, DAPK1, CATSPER1, MVK, CAMK2D, SGK3, GABBR1, STK10, NEK7, NEK6, SNRK, C5AR1, MAP4K5, TP53RK, RPS6KC1, MAP2K5, CDK12, CDK17, STK3, IDNK, BRAF, KHK, CMKLR1, ZAP70, CDK11A, KCNA3, ITPR1, P2RY13, GK, UCK1, PRKCA, PIK3CG, AAK1, PIP5K1C, CDK10, PKN1, IPMK, ADGRG1, AK3, AK6, CATSPER2, DYRK1B, PHKG2, CLCN3, HRH2, LPAR6, GPR137, PIP5K1A, MAP3K12, IKBKG, MAST4, GALK1, NADK2, BCKDK, UHMK1, KCNN4, CDK11B, IKBKE, PDIK1L, P2RY11, GPR171, NEK4, MAP3K7, CCR6, TAOK2, LRRK2, JAK3, MARK4, RAF1, CHRNB1, MAP3K4, GPR85, NMUR1, PI4KB, C3AR1, CDK6, MAP2K4, FYN, PIP4K2C, CXCR4, TLK2, TXK, OXSR1, GPR141, SCYL2, PAN3, MAP3K1, PKD2, ABL2, PIK3CA, CDK19, CDK13, STK39, MKNK1, MTOR, CSNK1G2, PTK2B, CCR2, CLCN7, MAP2K7, PINK1, PHKG1, MAPK13, ITPR3, PIM3, CLK2, CCR7, MAP2K3, RPS6KA1, CXCR3, EIF2AK3, MAP3K8, TRIB2, CLCC1, ULK1, IKBKB, ADGRG5, CDK4, PTGER2, PRP4K, PAK2, GSK3A, TLK1, PXK, CALHM2, PRKDC, GAK, MAP2K1, CDC7, STK25, AK9, CSNK1G1, MAPKAPK3, CX3CR1, PANK3, S1PR4, PRKCB, LIMK1, CSNK2A1, TK1, CLK3, CAMK1D, NEK9, CAMKK2, ROCK2, CDK7, PRPS1, FGR, BEST1, NEK8, STK38L, GPR65, JAK2, ULK4, OPN3, SYK, CASK, PTGDR, MLKL, BMPR2, CCR5, CYSLTR1, IRAK4, PTGER4, FASTK, PHKA2, CAMK4, PTGIR, LCK, P2RX1, IRAK3, P2RX5, AK5, STK17A, GLYCTK, MAPK6, DCK, DYRK1A, DGKA, GALK2, PRKD3, RPS6KA5, F2R, CDK9, ADGRE1, SRPK2, P2RY8, ACVR1, NME1, ADRB2, CHEK1, LIMK2, MAPK3, PIP4K2A, ITK, LYN, FXYD5, TRPV2, ANO6, GPR18, RIOK1, LATS2, MAPK14, LTB4R, MAP2K2, CCR1, PLK3, ULK2, FES, MAP3K2, GPR132, TTBK2, CHKB, RIOK2, EIF2AK4, CYBB, RYK, TESK1, AK1, CHEK2, CLIC1, TMEM63A, CSF1R, ERN1, LPAR5, BMP2K, MCOLN1, S1PR1, TMEM38B
Column: Table1.xlsx-S10_E33-Symbol

Genes (375): GK, MAP3K13, ERN1, LCK, NME6, MAP2K2, SPHK1, GABBR1, CHEK2, TMC8, MAP4K3, TTYH3, CDK17, TPCN1, PTGIR, STK38L, C3AR1, GPR82, ITPK1, NEK8, PAN3, LPAR6, TRIB2, ITPR2, PDPK1, FES, CDK12, GRIN1, MATK, CDK5, PIK3R4, P2RY1, STK10, PRKCH, CACNA2D3, DCK, PTK7, CCR5, MAP3K11, YES1, PHKG2, ANO6, JAK1, MAP3K6, ADCK1, CHKA, FGGY, DYRK2, NMRK1, TRPM7, MAPK1, ULK3, NADK, FGR, CDK11A, GUCY2D, AKT1, EPHB6, NEK6, TPCN2, ULK1, MAP2K4, TP53RK, NADK2, ADCK5, CAMK1D, INSR, GPR107, P2RY14, TRPM4, RPS6KB2, SGK3, NEK7, PI4KA, RPS6KA1, TAOK1, TBK1, PIK3C2A, DGKA, PIK3CA, MAP3K3, STK4, PIKFYVE, DAPK3, PANK2, GPR35, MAPKAPK3, PTGER4, IRAK4, PRPS1, JAK2, CLK2, AK3, PRP4K, ACVR2A, MKNK1, MAS1, LRRC26, GPR132, HIPK3, CCR7, MINK1, CLCC1, AXL, VIPR2, NLK, TAOK3, ADGRG5, SSTR2, ROCK2, RIPK3, MAP4K2, MAP3K12, P2RY13, MAP4K4, SIK3, GLYCTK, LIMK1, IPMK, NRBP1, CDKL3, SCYL2, AK9, PDK3, RPS6KA2, KCNE3, LATS1, CHUK, PAK4, UCK2, CACNA2D4, PIK3CD, GUK1, HK1, CALCRL, WNK1, PIP4K2A, CDK6, CHRNB1, MKNK2, MAPKAPK2, PKN1, AKT2, PSTK, TRPV2, P2RY8, P2RX1, OPN3, FXYD5, IKBKB, TGFBR1, STK16, UCKL1, PFKM, PIEZO1, ULK4, SCN9A, CLCN7, ULK2, KCNK6, OXSR1, KCNK1, BMPR2, PIP5K1C, DYRK1A, GSK3A, PIM1, PRPS2, TYK2, PIP5K1A, DSTYK, PIM2, GPR183, CATSPER2, RPS6KA5, GALK1, OPRL1, PLK3, KCNJ2, HCK, MARK2, P2RX7, DRD4, MAP3K5, PINK1, MAP4K5, PDK2, GPR34, PRKACA, JAK3, PHKG1, TRIB1, FN3KRP, GPRC5C, ZAP70, PRKCA, MVK, IDNK, ADCK2, CALHM2, PLLP, CSNK1E, MLKL, MTOR, PTK2, CXCR3, GPR171, CHEK1, SGK1, SPHK2, FYN, RPS6KC1, ADRB2, SCYL1, PIK3C3, CX3CR1, TMC6, MCOLN2, STK40, RIPK1, PLK2, ADORA2B, STK17B, PDXK, XCR1, TAF1, TK2, KCNAB2, PAK1, CYSLTR1, IP6K2, ADK, MCU, MAST3, TTBK2, PTGER2, HRH2, TNK2, NME4, STK3, CCR2, BMP2K, PIK3CG, SRC, GRK4, GAK, PHKA2, TLK1, NEK9, GPBAR1, TTYH2, KCNMB1, STK26, RIOK3, TAB1, PFKP, CCR1, STRADA, HIPK1, GK5, STK24, EPHB1, GPR65, ORAI1, CDK16, CDK11B, ITPR1, HIPK2, CDK7, MAP3K14, KCNK13, CMPK1, MCOLN1, ABL2, PCK2, CDK2, STK35, CMPK2, CSNK2A1, PFKFB3, PIM3, DYRK1B, KCNJ3, GPR18, PRKAA1, SNRK, PKD2, CLIC4, CSNK1G3, ILK, STK11, KCNQ1, RIOK1, VRK2, GPHRB, LTB4R, KCNK17, CERK, FZD3, ETNK1, MAPK8, MAP3K1, PANK4, CSF1R, TBCK, IP6K1, FZD2, PRKX, ADORA3, PRKCD, STK39, CAMK1, EPHA2, PRKCI, TRIO, CKB, GPR160, BCKDK, PDK1, MARK3, S1PR4, CLCN5, PDK4, NME2, STK17A, MAP2K7, DYRK4, RNASEL, RPS6KB1, IRAK3, RIPK2, PI4K2A, LRRK1, FLT3, CXCR4, RYR1, PAK2, LATS2, FPR1, ADGRE2, KCNN4, MAP2K5, SRPK1, LTK, CCR6, EEF2K, MAPKAPK5, NUAK2, AK6, FASTK, CDK19, VRK1, CLK3, BRAF, HTR3A, BTK, TLK2, ADGRE5, TESK1, MYLK, CSK, GPR141, TPRA1, FER, KCNG2, RIOK2, ATR, MAPK9, ADPGK, NME3, FZD1, PKN2, UCK1, EIF2AK2, NME1
Column: Table1.xlsx-S10_E34-Symbol

Paper: PMC12318984 (part 5 of 6)
